Paper: PMC9361143
Source: Rummagene, which extracts columns of genes from supplementary tables. Genes are given as human symbols even where the study used another organism, and not in the table's order.

Column: games_v10i3e36123_app2.docx-3-
Caption: (eg, cognitive disorder), target intervention (eg, serious games), and target study design (eg, RCTs). **Multimedia Appendix 2**
Genes (14): PSMD1, RPS19, RPS13, RPS24, RPS23, RPS26, RPS25, RPS18, RPS5, RPS21, RPS16, RPS17, RPS20, RPS15
